Paper: PMC8980718 (part 2 of 3)
Gene lists read by software from the paper's tables and supplementary files (Rummagene). Names were converted to human gene symbols, whatever the organism studied; row order is not kept.

Column: DataSheet1.xlsx-Supplemental_Table_S4-Gene_ID
Caption: Click here for additional data file
Genes (1487): A1BG, A2M, AADAC, AADAT, AASDH, ABCA10, ABCA2, ABCA8, ABCA9, ABCB1, ABCC10, ABHD4, ABI3BP, ACOT2, ACSM1, ACSM3, ACSS3, ACTA2, ACTG2, ACTR3C, ADAM12, ADAM19, ADAM23, ADAMTS14, ADAMTS2, ADAMTS3, ADAMTS4, ADAMTSL1, ADAMTSL3, ADAP1, ADAP2, ADARB1, ADGRA2, ADGRB2, ADGRB3, ADGRF1, ADGRG1, ADGRG6, ADGRL1, ADGRL4, ADIRF, ADM2, ADRB2, AEBP1, AGAP3, AGTR1, AIF1L, AK5, AKAP5, AKIP1, AKR1C2, ALAD, ALDH1A2, ALDH1A3, ALDH1L2, ALDH3A2, ALDH8A1, ALG10B, ALOX5AP, AMER2, AMIGO2, AMOTL1, ANGPT1, ANK1, ANKH, ANKRD18A, ANKRD18B, ANKRD33B, ANKRD34A, ANKRD35, ANKRD7, ANPEP, ANTKMT, ANTXR1, ANTXR2, ANXA10, ANXA2R, ANXA3, ANXA6, APBB1, APBB1IP, APLP1, APOA1, APOL1, ARAP2, ARF5, ARF6, ARHGAP1, ARHGAP11A, ARHGAP20, ARHGAP22, ARHGAP23, ARHGAP24, ARHGEF2, ARHGEF3, ARHGEF35, ARMC9, ARRDC3, ARSB, ARSI, ART4, ASH2L, ASPNAT, ASS1, ATAD2, ATAD5, ATG9A, ATOSB, ATP23, ATP2A3, ATP2B4, ATP2C1, ATRNL1, AURKA, B3GALT5, B3GAT1, B3GNT9, B4GALNT1, B4GALT1, B4GALT5, BAAT, BACC1, BCL2, BCL2A1, BCL2L2, BCL6, BCO1, BCR, BDKRB1, BDKRB2, BICC1, BICDL1, BMP6, BMP7, BMPER, BMPR1B, BRSK1, BRSK2, BST1, BTBD6, BTBD8, BUB1, BUB1B, C11orf96, C16orf95, C1QTNF1, C1QTNF2, C1S, C1orf116, C1orf21, C2CD2L, C3, C3orf18, C3orf38, C3orf52, C3orf70, C4BPB, C5orf46, C8orf34, CABP1, CACNG7, CADM2, CADM3, CADPS, CALB2, CALHM2, CALHM5, CAMK2B, CARD16, CARNS1, CASP1, CASP6, CASP8, CAV1, CCDC138, CCDC150, CCDC152, CCDC184, CCDC190, CCDC198, CCDC3, CCDC69, CCDC8, CCDC80, CCDC81, CCDC88C, CCIN, CCK, CCL20, CCL26, CCL28, CCL5, CCN2, CCNA1, CCNA2, CCRL2, CCSER1, CCZ1B, CD14, CD177, CD200, CD24, CD2AP, CD38, CD40, CD55, CD70, CD74, CD82, CD83, CD9, CD96, CDA, CDCA7, CDCA8, CDH3, CDH5, CDH6, CDK15, CDKL2, CEMIP, CEND1, CENPC, CENPE, CENPH, CENPK, CENPS-CORT, CENPU, CENPW, CEP15, CERCAM, CERK, CERS4, CFAP210, CFAP251, CFAP300, CFAP58, CFD, CGAS, CHEK1, CHML, CHMP4C, CHN1, CHPF, CHPF2, CHRD, CHRM3, CHRNA1, CHRNA5, CHST2, CHSY3, CIP2A, CKAP2, CKB, CKS2, CLCN7, CLDN1, CLDN16, CLDN23, CLEC1B, CLEC4E, CLIC3, CMTM8, CNGA1, CNIH3, CNNM2, CNTN1, CNTNAP3B, COL16A1, COL1A1, COL1A2, COL25A1, COL3A1, COL5A1, COL5A3, COL6A1, COL6A2, COL6A3, COL7A1, COLGALT1, COX7A1, COXFA4L3, CP, CPAP, CPED1, CPNE8, CPXM2, CRACR2A, CRB2, CREB3L1, CRISPLD2, CRYAB, CRYL1, CSMD2, CSMD3, CSPG4, CSRNP1, CSRP1, CSRP2, CTDP1, CTHRC1, CTIF, CTSB, CTSD, CTSF, CUBN, CXCL12, CXCL5, CXCR4, CYB5R2, CYP4X1, CYTIP, CYYR1, DAG1, DAPK1, DAW1, DCDC2, DCLK2, DCN, DCP2, DCTN1, DDR1, DDR2, DDX60L, DEK, DENND1C, DENND2A, DENND2B, DEPDC1B, DEPTOR, DERA, DHFR, DHRS2, DHRS3, DIO2, DIPK1A, DIRAS1, DIRAS3, DISP2, DKK3, DLG1, DLG4, DLGAP1, DLK2, DLX1, DLX2, DNAH5, DNAJA4, DNAJC12, DNAJC6, DNER, DNM3, DNMBP, DOCK2, DOK5, DOK7, DOP1B, DPP4, DPP6, DPY19L2, DPYSL3, DPYSL4, DRC11, DRD1, DTWD2, DTX3L, DUSP2, DUT, DYNC1I1, DYRK1B, DZIP3, EBF4, ECT2, EDN2, EEIG1, EFEMP1, EFHB, EFNA1, EFR3B, EGF, EGLN3, EGR1, EHD3, EID3, EIF3C, ELF3, ELFN1, ELMOD1, ELP5, EMB, EMILIN1, ENC1, ENTPD5, ENTREP2, ENTREP3, EPB41L3, EPG5, EPHB6, EPHX4, ERCC6, ERP27, ERV3-1, ESCO2, ESM1, ESPL1, ESPNL, EVA1C, EVI5L, EVPL, EXPH5, EXTL2, EYA4, EZH2, FAAP24, FABP4, FAM169A, FAM174B, FAM43A, FAP, FAXC, FAXDC2, FBLN1, FBLN2, FBLN5, FBXL7, FBXO16, FBXO5, FBXO6, FCRLA, FERMT1, FEZ1, FGF18, FGF2, FGF5, FGF7, FGF9, FHAD1, FHIT, FILIP1, FKBP10, FKBP1C, FLI1, FLT1, FLYWCH1, FMNL1, FNDC10, FNIP2, FOLR1, FOXA1, FOXD1, FOXE1, FOXF1, FOXG1, FOXL2, FOXP2, FRRS1, FRZB, FSIP2, FSTL3, FXR2, FXYD2, FXYD6-FXYD2, FYN, FZD4, G0S2, G2E3, GAA, GADD45G, GAL, GALNT12, GALNT16, GALNT3, GALNT5, GALNT7, GAS2L1, GAS2L3, GAS7, GATA6, GCHFR, GCNT2, GDF6, GDNF, GFPT2, GFRA1, GGH, GGTLC2, GHR, GIPC2, GJC1, GLIS3, GLMN, GMDS, GMNN, GMPR, GNG4, GP6, GPAT3, GPC1, GPCPD1, GPR160, GPR176, GPR37, GPRC5B, GPRIN2, GPRIN3, GPS2, GPSM1, GPSM2, GREM1, GRID2, GRIN2B, GRK5, GSDMA, GSG1, GSTCD, GSTP1, GTF2F2, GTF2H4, GUCA1C, GUK1, H1-1, H1-3, H1-4, H2AC12, H2AC17, H2AC20, H2AC25, H4C8, H6PD, HAND2, HAPLN1, HAS2, HAVCR1, HBD, HBG2, HCN2, HDAC5, HECW2, HEG1, HELLS, HERC5, HERC6, HEY2, HHIP, HIC1, HIF3A, HIVEP2, HJURP, HK1, HKDC1, HMGB1, HMGB2, HMGN4, HNRNPA1L2, HNRNPD, HOGA1, HOPX, HOXA10, HOXA13, HOXA2, HOXA3, HOXA4, HOXA6, HOXA7, HOXA9, HOXB3, HOXB6, HOXC11, HOXD10, HOXD4, HPGD, HPSE, HRH2, HS3ST1, HS6ST1, HSD17B11, HSD17B8, HSF2BP, HSPA4L, HSPB2, HSPB7, HTR1D, HTR1F, HTRA1, HYLS1, ICAM1, ICAM2, ICAM4, ID1, ID2, IFI27, IFI35, IFI44, IFI44L, IFITM10, IFITM2, IGFBP5, IGFL4, IGSF5, IL15, IL16, IL1A, IL1B, IL1R1, IL23A, IL31RA, IL32, IL33, IMMP2L, INAVA, INIP, INKA1, INPP4B, INPP5K, INSR, IPO13, IQCM, IRAG1, IRS1, IRS2, IRX2, ISL2, ITGA1, ITGA2, ITGA4, ITGA5, ITGA8, ITGB2, ITGB3BP, ITGB5, ITGBL1, ITM2B, ITPK1, ITPKC, ITPRID2, ITPRIP, IVL, JAKMIP2, JAM2, JAZF1, JPH1, JPH3, KCNC3, KCNC4, KCNE4, KCNG1, KCNIP1, KCNIP3, KCNJ12, KCNJ13, KCNK13, KCNK3, KCNMA1, KCNQ5, KCNS3, KCTD14, KCTD17, KCTD8, KDM4D, KDR, KIAA1549L, KIAA1586, KIAA2012, KIF11, KIF15, KIF18A, KIF1A, KIF20B, KIF26B, KIT, KITLG, KL, KLB, KLF2, KLF5, KLF9, KLHL29, KMO, KPRP, KRT15, KRT32, KRT34, KRT7, KRT79, KRT81, KRT83, KRT86, KRTAP1-1, KRTAP2-2, KRTAP2-3, KRTAP4-8, KRTCAP2, KSR1, KYNU, LACTB2, LAMB3, LARP6, LBR, LCN2, LDLRAD4, LDLRAP1, LEPROT, LFNG, LHFPL2, LHX1, LIMD2, LIMS2, LIN7A, LIPC, LMBR1L, LMO2, LMOD1, LONRF2, LOX, LOXL3, LPAR6, LPXN, LRIG1, LRIG3, LRP10, LRP3, LRRC37A, LRRC61, LRRIQ3, LRRN3, LSAMP, LSM6, LSP1, LTB, LTBP1, LTBP2, LURAP1, LY6K, LYL1, LYLDT1, LYNX1, LZTS2, MACROD1, MAD2L1, MAF, MAFB, MAFF, MAFK, MAGI1, MAL, MAN2B2, MANBA, MAP1A, MAP1LC3B2, MAP2K3, MAP2K6, MAP3K1, MAP3K21, MAP3K9, MAP7, MAPK13, MAPRE2, MAPRE3, MARCHF1, MARCHF3, MARCHF4, MARK4, MARVELD1, MARVELD2, MASP1, MAST4, MATCAP2, MBD1, MBD2, MBD3, MCAM, MCF2L, MEF2D, MEIS1, MEIS2, MELTF, MET, METRNL, MFAP2, MFAP5, MFSD2A, MGAM, MGAT1, MGAT5, MGMT, MGP, MICA, MICAL1, MIF, MIGA2, MIS18BP1, MITF, MIX23, MKRN2OS, MLLT3, MMD, MMP14, MMP15, MMP17, MMP19, MMP7, MNX1, MOCOS, MOK, MOV10L1, MOXD1, MPRIP, MRAP2, MRC2, MREG, MRGPRF, MRPL14, MRPS6, MSC, MSH6, MSRB3, MT1A, MT1E, MT1M, MTARC1, MTARC2, MTBP, MTCH1, MXRA8, MYBL1, MYCT1, MYH14, MYL9, MYO1D, MYO5C, MYOCD, MYOZ2, MYRF, NAB2, NAGLU, NASP, NAV1, NCAM1, NCAM2, NCDN, NCF2, NCR3LG1, NDRG4, NDUFA12, NDUFA13, NDUFA7, NEFH, NETO2, NFASC, NFATC4, NFIA, NFKBIA, NID2, NLGN1, NLGN2, NLRP1, NLRP2, NOMO1, NOTCH3, NOVA2, NPAS2, NPFFR2, NPM2, NPPB, NPTXR, NQO1, NR2F1, NR3C2, NR4A2, NR4A3, NRCAM, NRG1, NRG3, NRROS, NSG1, NT5DC2, NT5E, NTRK2, NTRK3, NUPR1, NXNL2, NXPH4, NYAP1, OAF, OAS1, OAS3, OGDHL, OIP5, OLFML3, OLR1, OPCML, OPLAH, OR7D2, OSR1, PACS1, PALM, PAMR1, PANX1, PANX2, PAPPA, PAPPA2, PAPSS2, PARP1, PARP14, PARP9, PAX2, PAX6, PCDH10, PCNA, PCSK7, PDCD1LG2, PDE1C, PDE7B, PDE9A, PDGFB, PDGFC, PDGFRA, PDLIM3, PDPN, PDZRN3, PEG10, PF4, PGCKA1, PGF, PHETA1, PHETA2, PHF14, PHYHD1, PIEZO2, PIGZ, PIK3C2B, PIK3R2, PIP5K1C, PITX1, PITX2, PKD1, PKDCC, PKHD1, PKIA, PKIB, PKN1, PKNOX2, PKP1, PLA2G15, PLAAT1, PLAAT3, PLAAT4, PLAC8, PLAC9, PLAT, PLAU, PLCH1, PLEKHG4B, PLEKHM2, PLIN2, PLK3, PLN, PLOD1, PLPP7, PLPPR2, PLS1, PLSCR4, PLXNA1, PLXNA2, PLXNA4, PLXNB2, PM20D2, PMM1, PMS2, PNMA8A, PNRC2, POLD3, POLD4, POLR2J2, POP1, POPDC2, POSTN, POU2F2, POU4F1, POU5F1, PPARD, PPARG, PPAT, PPFIA2, PPFIBP2, PPME1, PPP1R12C, PPP1R14C, PPP1R18, PPP1R9A, PPP2R3A, PPP2R5B, PRC1, PREX2, PRIM1, PRKCQ, PRKDC, PRKG1, PROCR, PRODH, PROX1, PRR15, PRRG4, PRRT1, PRRX1, PRTG, PSCA, PSG5, PSG9, PSIP1, PSMB9, PSME1, PSORS1C1, PSTPIP1, PTBP3, PTER, PTGDS, PTGIR, PTGIS, PTGR2, PTGS1, PTHLH, PTK2B, PTN, PTPN13, PTPRH, PTTG1IP, PTX3, PUS7, PXDC1, PXDN, PXMP2, RAB11FIP1, RAB11FIP4, RAB11FIP5, RAB17, RAB27B, RAB31, RAB3A, RAB40C, RAB6B, RAB7B, RARB, RARG, RARRES1, RASGEF1A, RASGRP2, RASSF6, RBKS, RBL1, RBP1, RBP7, RDM1, REC8, RELL1, RELL2, REPIN1, RETREG2, RETSAT, RFC3, RGS11, RGS22, RGS4, RHOBTB2, RHOJ, RHOU, RIC3, RIIAD1, RIMS1, RIMS2, RLN2, RMI2, RNASEH2A, RNASET2, RNF152, RNF182, RNPEPL1, ROBO4, ROCK1, ROR2, RPP25, RPS6KA5, RTKN2, RTN1, RTTN, RUNX1T1, RUNX2, S100A2, S100A3, S100A5, S1PR2, S1PR3, S1PR5, SAA4, SACK1G, SALL4, SAMD14, SAMD3, SARDH, SARM1, SASS6, SBF1, SBK1, SCAMP5, SCARA3, SCARF2, SCD, SCEL, SCG5, SCN2A, SCT, SCTR, SEC11C, SELENON, SELENOW, SEMA3A, SEMA3D, SEMA3E, SEMA3F, SEMA5A, SEPTIN4, SERPINA1, SERPINA6, SERPINA9, SERPINB7, SERPINE1, SERPINH1, SERTAD4, SEZ6L2, SFRP1, SFXN3, SGCD, SGK1, SGK2, SH2D4A, SH3BP5L, SH3GL3, SH3PXD2A, SHC2, SHC3, SHH, SHISA4, SHISA9, SHISAL1, SHROOM3, SHTN1, SIDT2, SIGLEC7, SIK3, SIM1, SIM2, SIPA1L1, SIRPB1, SIRPG, SIX1, SLC12A4, SLC12A8, SLC14A1, SLC15A1, SLC16A14, SLC16A4, SLC16A9, SLC1A4, SLC20A1, SLC22A1, SLC22A17, SLC22A23, SLC22A3, SLC23A3, SLC24A3, SLC26A2, SLC2A2, SLC2A5, SLC35F3, SLC35G2, SLC36A1, SLC37A2, SLC38A12, SLC39A10, SLC39A4, SLC44A2, SLC44A3, SLC45A1, SLC46A3, SLC47A1, SLC49A3, SLC5A3, SLC66A2, SLC6A15, SLC6A6, SLC7A2, SLC7A7, SLC7A8, SLC9A1, SLC9A5, SLC9A8, SLCO3A1, SLFN11, SLIT2, SLIT3, SLITRK5, SLPI, SLX4IP, SMARCA5, SMARCD3, SMC3, SMCP, SMIM29, SMIM3, SMN1, SMN2, SMPD1, SMPDL3B, SMYD3, SNAPC1, SNCAIP, SNPH, SNTA1, SNURF, SNX10, SNX25, SNX33, SORBS1, SORCS2, SORL1, SORT1, SOX17, SPAG1, SPAG17, SPARC, SPECC1, SPEF2, SPEG, SPINT2, SPNS3, SPOCD1, SPOCK1, SPOCK2, SPON1, SPP1, SPP2, SPRED3, SPRR2A, SPSB1, SPSB2, SPTSSA, SRGN, SRP9, SSC5D, SSTR1, ST6GAL2, ST6GALNAC3, ST6GALNAC5, ST8SIA1, ST8SIA6, STAP2, STARD4, STARD5, STC2, STEAP2, STMN1, STON1, STOX2, STXBP5L, STXBP6, SULF1, SULT1A3, SULT1B1, SULT1C4, SULT1E1, SUN2, SVEP1, SYCP2L, SYDE1, SYNE2, SYNE3, SYNM, SYNPO, SYNPO2, SYNPO2L, SYT1, SYT14, SYT15, SYT16, SYT7, SYTL1, SYTL2, TACSTD2, TAF1B, TAL2, TBC1D19, TBC1D2B, TBX2, TEK, TET1, TEX2, TEX29, TFAM, TFAP2B, TFPI2, TGFBR3, TGM2, THBS2, THNSL2, THSD1, THY1, TICAM2, TICRR, TIFA, TIMP2, TIMP3, TINAGL1, TIPE3, TLCD4, TLE3, TLE4, TLL1, TLR2, TM4SF18, TM6SF1, TMBIM1, TMCO4, TMEFF2, TMEM132D, TMEM139, TMEM151A, TMEM154, TMEM163, TMEM200A, TMEM200C, TMEM204, TMEM233, TMEM259, TMEM40, TMEM54, TMEM88, TMEM92, TMOD1, TMPO, TMPRSS2, TMTC1, TNFAIP2, TNFAIP6, TNFAIP8, TNFRSF10D, TNFRSF14, TNFRSF9, TNFSF10, TNFSF4, TNIK, TNNT1, TNS1, TOM1, TOX2, TOX3, TP53I11, TPBG, TPD52, TPM2, TPPP, TPRN, TPST1, TPX2, TRABD2B, TRAM1, TRAM1L1, TRAPPC14, TRIB2, TRIM14, TRIM46, TRIM55, TRIM59, TRIM6, TRIM62, TRIM69, TRMT9B, TRPM3, TRPM8, TSC22D2, TSEN15, TSGA10IP, TSPAN1, TSPAN12, TSPAN18, TSPAN2, TSPAN33, TSPAN8, TTC28, TTC4, TTK, TUBB2B, TVP23B, TWIST1, TWSG1, TXNDC5, TYMS, UBE2D1, UBE2F, UBE2T, UBE2V1, UCN2, UCP2, UGT2B7, UHRF1, UNC13A, UNC13B, UNC5A, UNC5B, UPB1, UPK1B, UPK3BL1, UQCRHL, USP44, UST, VASH1, VAT1L, VAX2, VCAM1, VCAN, VEGFB, VEPH1, VIPR1, VMO1, VPS26B, VSIR, VSTM1, VTN, VXN, WBP1L, WDR72, WIPF1, WNT7B, WSB2, WT1, WWTR1, XAF1, XRCC2, XRCC4, XYLT1, YKT6, ZBED2, ZBED3, ZBTB7C, ZC3HAV1L, ZCCHC24, ZDHHC11B, ZFP57, ZFPM2, ZFR2, ZG16B, ZMYM1, ZNF100, ZNF175, ZNF273, ZNF326, ZNF334, ZNF33A, ZNF429, ZNF43, ZNF469, ZNF486, ZNF502, ZNF506, ZNF518A, ZNF560, ZNF608, ZNF620, ZNF626, ZNF649, ZNF66, ZNF670, ZNF681, ZNF703, ZNF718, ZNF724, ZNF726, ZNF730, ZNF737, ZNF738, ZNF785, ZNF85, ZNF92, ZNG1F, ZNHIT6, ZSCAN31, ZWINT, ZYG11A

Column: DataSheet1.xlsx-Supplemental_Table_S4-symbol
Caption: Click here for additional data file
Genes (1481): A1BG, A2M, AADAC, AADAT, AASDH, ABCA10, ABCA2, ABCA8, ABCA9, ABCB1, ABCC10, ABHD4, ABI3BP, ACOT2, ACSM1, ACSM3, ACSS3, ACTA2, ACTG2, ACTR3C, ADAM12, ADAM19, ADAM23, ADAMTS14, ADAMTS2, ADAMTS3, ADAMTS4, ADAMTSL1, ADAMTSL3, ADAP1, ADAP2, ADARB1, ADGRA2, ADGRB2, ADGRB3, ADGRF1, ADGRG1, ADGRG6, ADGRL1, ADGRL4, ADIRF, ADM2, ADRB2, AEBP1, AGAP3, AGTR1, AIF1L, AK5, AKAP5, AKIP1, AKR1C2, ALAD, ALDH1A2, ALDH1A3, ALDH1L2, ALDH3A2, ALDH8A1, ALG10B, ALOX5AP, AMER2, AMIGO2, AMOTL1, ANGPT1, ANK1, ANKH, ANKRD18A, ANKRD18B, ANKRD33B, ANKRD34A, ANKRD35, ANKRD7, ANPEP, ANTKMT, ANTXR1, ANTXR2, ANXA10, ANXA2R, ANXA3, ANXA6, APBB1, APBB1IP, APLP1, APOA1, APOL1, ARAP2, ARF5, ARF6, ARHGAP1, ARHGAP11A, ARHGAP20, ARHGAP22, ARHGAP23, ARHGAP24, ARHGEF2, ARHGEF3, ARHGEF35, ARMC9, ARRDC3, ARSB, ARSI, ART4, ASH2L, ASPNAT, ASS1, ATAD2, ATAD5, ATG9A, ATOSB, ATP23, ATP2A3, ATP2B4, ATP2C1, ATRNL1, AURKA, B3GALT5, B3GAT1, B3GNT9, B4GALNT1, B4GALT1, B4GALT5, BAAT, BACC1, BCL2, BCL2A1, BCL2L2, BCL6, BCO1, BCR, BDKRB1, BDKRB2, BICC1, BICDL1, BMP6, BMP7, BMPER, BMPR1B, BRSK1, BRSK2, BST1, BTBD6, BTBD8, BUB1, BUB1B, C11orf96, C16orf95, C1QTNF1, C1QTNF2, C1S, C1orf116, C1orf21, C2CD2L, C3, C3orf18, C3orf38, C3orf52, C3orf70, C4BPB, C5orf46, C8orf34, CABP1, CACNG7, CADM2, CADM3, CADPS, CALB2, CALHM2, CALHM5, CAMK2B, CARD16, CARNS1, CASP1, CASP6, CASP8, CAV1, CCDC138, CCDC150, CCDC152, CCDC184, CCDC190, CCDC198, CCDC3, CCDC69, CCDC8, CCDC80, CCDC81, CCDC88C, CCIN, CCK, CCL20, CCL26, CCL28, CCL5, CCN2, CCNA1, CCNA2, CCRL2, CCSER1, CCZ1B, CD14, CD177, CD200, CD24, CD2AP, CD38, CD40, CD55, CD70, CD74, CD82, CD83, CD9, CD96, CDA, CDCA7, CDCA8, CDH3, CDH5, CDH6, CDK15, CDKL2, CEMIP, CEND1, CENPC, CENPE, CENPH, CENPK, CENPS-CORT, CENPU, CENPW, CEP15, CERCAM, CERK, CERS4, CFAP210, CFAP251, CFAP300, CFAP58, CFD, CGAS, CHEK1, CHML, CHMP4C, CHN1, CHPF, CHPF2, CHRD, CHRM3, CHRNA1, CHRNA5, CHST2, CHSY3, CIP2A, CKAP2, CKB, CKS2, CLCN7, CLDN1, CLDN16, CLDN23, CLEC1B, CLEC4E, CLIC3, CMTM8, CNGA1, CNIH3, CNNM2, CNTN1, CNTNAP3B, COL16A1, COL1A1, COL1A2, COL25A1, COL3A1, COL5A1, COL5A3, COL6A1, COL6A2, COL6A3, COL7A1, COLGALT1, COX7A1, COXFA4L3, CP, CPAP, CPED1, CPNE8, CPXM2, CRACR2A, CRB2, CREB3L1, CRISPLD2, CRYAB, CRYL1, CSMD2, CSMD3, CSPG4, CSRNP1, CSRP1, CSRP2, CTDP1, CTHRC1, CTIF, CTSB, CTSD, CTSF, CUBN, CXCL12, CXCL5, CXCR4, CYB5R2, CYP4X1, CYTIP, CYYR1, DAG1, DAPK1, DAW1, DCDC2, DCLK2, DCN, DCP2, DCTN1, DDR1, DDR2, DDX60L, DEK, DENND1C, DENND2A, DENND2B, DEPDC1B, DEPTOR, DERA, DHFR, DHRS2, DHRS3, DIO2, DIPK1A, DIRAS1, DIRAS3, DISP2, DKK3, DLG1, DLG4, DLGAP1, DLK2, DLX1, DLX2, DNAH5, DNAJA4, DNAJC12, DNAJC6, DNER, DNM3, DNMBP, DOCK2, DOK5, DOK7, DOP1B, DPP4, DPP6, DPY19L2, DPYSL3, DPYSL4, DRC11, DRD1, DTWD2, DTX3L, DUSP2, DUT, DYNC1I1, DYRK1B, DZIP3, EBF4, ECT2, EDN2, EEIG1, EFEMP1, EFHB, EFNA1, EFR3B, EGF, EGLN3, EGR1, EHD3, EID3, EIF3C, ELF3, ELFN1, ELMOD1, ELP5, EMB, EMILIN1, ENC1, ENTPD5, ENTREP2, ENTREP3, EPB41L3, EPG5, EPHB6, EPHX4, ERCC6, ERP27, ERV3-1, ESCO2, ESM1, ESPL1, ESPNL, EVA1C, EVI5L, EVPL, EXPH5, EXTL2, EYA4, EZH2, FAAP24, FABP4, FAM169A, FAM174B, FAM43A, FAP, FAXC, FAXDC2, FBLN1, FBLN2, FBLN5, FBXL7, FBXO16, FBXO5, FBXO6, FCRLA, FERMT1, FEZ1, FGF18, FGF2, FGF5, FGF7, FGF9, FHAD1, FHIT, FILIP1, FKBP10, FKBP1C, FLI1, FLT1, FLYWCH1, FMNL1, FNDC10, FNIP2, FOLR1, FOXA1, FOXD1, FOXE1, FOXF1, FOXG1, FOXL2, FOXP2, FRRS1, FRZB, FSIP2, FSTL3, FXR2, FXYD2, FXYD6-FXYD2, FYN, FZD4, G0S2, G2E3, GAA, GADD45G, GAL, GALNT12, GALNT16, GALNT3, GALNT5, GALNT7, GAS2L1, GAS2L3, GAS7, GATA6, GCHFR, GCNT2, GDF6, GDNF, GFPT2, GFRA1, GGH, GGTLC2, GHR, GIPC2, GJC1, GLIS3, GLMN, GMDS, GMNN, GMPR, GNG4, GP6, GPAT3, GPC1, GPCPD1, GPR160, GPR176, GPR37, GPRC5B, GPRIN2, GPRIN3, GPS2, GPSM1, GPSM2, GREM1, GRID2, GRIN2B, GRK5, GSDMA, GSG1, GSTCD, GSTP1, GTF2F2, GTF2H4, GUCA1C, GUK1, H1-1, H1-3, H1-4, H2AC12, H2AC17, H2AC20, H2AC25, H4C8, H6PD, HAND2, HAPLN1, HAS2, HAVCR1, HBD, HBG2, HCN2, HDAC5, HECW2, HEG1, HELLS, HERC5, HERC6, HEY2, HHIP, HIC1, HIF3A, HIVEP2, HJURP, HK1, HKDC1, HMGB1, HMGB2, HMGN4, HNRNPA1L2, HNRNPD, HOGA1, HOPX, HOXA10, HOXA13, HOXA2, HOXA3, HOXA4, HOXA6, HOXA7, HOXA9, HOXB3, HOXB6, HOXC11, HOXD10, HOXD4, HPGD, HPSE, HRH2, HS3ST1, HS6ST1, HSD17B11, HSD17B8, HSF2BP, HSPA4L, HSPB2, HSPB7, HTR1D, HTR1F, HTRA1, HYLS1, ICAM1, ICAM2, ICAM4, ID1, ID2, IFI27, IFI35, IFI44, IFI44L, IFITM10, IFITM2, IGFBP5, IGFL4, IGSF5, IL15, IL16, IL1A, IL1B, IL1R1, IL23A, IL31RA, IL32, IL33, IMMP2L, INAVA, INIP, INKA1, INPP4B, INPP5K, INSR, IPO13, IRAG1, IRS1, IRS2, IRX2, ISL2, ITGA1, ITGA2, ITGA4, ITGA5, ITGA8, ITGB2, ITGB3BP, ITGB5, ITGBL1, ITM2B, ITPK1, ITPKC, ITPRID2, ITPRIP, IVL, JAKMIP2, JAM2, JAZF1, JPH1, JPH3, KCNC3, KCNC4, KCNE4, KCNG1, KCNIP1, KCNIP3, KCNJ12, KCNJ13, KCNK13, KCNK3, KCNMA1, KCNQ5, KCNS3, KCTD14, KCTD17, KCTD8, KDM4D, KDR, KIAA1549L, KIAA1586, KIAA2012, KIF11, KIF15, KIF18A, KIF1A, KIF20B, KIF26B, KIT, KITLG, KL, KLB, KLF2, KLF5, KLF9, KLHL29, KMO, KPRP, KRT15, KRT32, KRT34, KRT7, KRT79, KRT81, KRT83, KRT86, KRTAP1-1, KRTAP2-2, KRTAP2-3, KRTAP4-8, KRTCAP2, KSR1, KYNU, LACTB2, LAMB3, LARP6, LBR, LCN2, LDLRAD4, LDLRAP1, LEPROT, LFNG, LHFPL2, LHX1, LIMD2, LIMS2, LIN7A, LIPC, LMBR1L, LMO2, LMOD1, LONRF2, LOX, LOXL3, LPAR6, LPXN, LRIG1, LRIG3, LRP10, LRP3, LRRC37A, LRRC61, LRRIQ3, LRRN3, LSAMP, LSM6, LSP1, LTB, LTBP1, LTBP2, LURAP1, LY6K, LYL1, LYLDT1, LYNX1, LZTS2, MACROD1, MAD2L1, MAF, MAFB, MAFF, MAFK, MAGI1, MAL, MAN2B2, MANBA, MAP1A, MAP1LC3B2, MAP2K3, MAP2K6, MAP3K1, MAP3K9, MAP7, MAPK13, MAPRE2, MAPRE3, MARK4, MARVELD1, MARVELD2, MASP1, MAST4, MATCAP2, MBD1, MBD2, MBD3, MCAM, MCF2L, MEF2D, MEIS1, MEIS2, MELTF, MET, METRNL, MFAP2, MFAP5, MFSD2A, MGAM, MGAT1, MGAT5, MGMT, MGP, MICA, MICAL1, MIF, MIGA2, MIS18BP1, MITF, MIX23, MKRN2OS, MLLT3, MMD, MMP14, MMP15, MMP17, MMP19, MMP7, MNX1, MOCOS, MOK, MOV10L1, MOXD1, MPRIP, MRAP2, MRC2, MREG, MRGPRF, MRPL14, MRPS6, MSC, MSH6, MSRB3, MT1A, MT1E, MT1M, MTBP, MTCH1, MXRA8, MYBL1, MYCT1, MYH14, MYL9, MYO1D, MYO5C, MYOCD, MYOZ2, MYRF, NAB2, NAGLU, NASP, NAV1, NCAM1, NCAM2, NCDN, NCF2, NCR3LG1, NDRG4, NDUFA12, NDUFA13, NDUFA7, NEFH, NETO2, NFASC, NFATC4, NFIA, NFKBIA, NID2, NLGN1, NLGN2, NLRP1, NLRP2, NOMO1, NOTCH3, NOVA2, NPAS2, NPFFR2, NPM2, NPPB, NPTXR, NQO1, NR2F1, NR3C2, NR4A2, NR4A3, NRCAM, NRG1, NRG3, NRROS, NSG1, NT5DC2, NT5E, NTRK2, NTRK3, NUPR1, NXNL2, NXPH4, NYAP1, OAF, OAS1, OAS3, OGDHL, OIP5, OLFML3, OLR1, OPCML, OPLAH, OR7D2, OSR1, PACS1, PALM, PAMR1, PANX1, PANX2, PAPPA, PAPPA2, PAPSS2, PARP1, PARP14, PARP9, PAX2, PAX6, PCDH10, PCNA, PCSK7, PDCD1LG2, PDE1C, PDE7B, PDE9A, PDGFB, PDGFC, PDGFRA, PDLIM3, PDPN, PDZRN3, PEG10, PF4, PGCKA1, PGF, PHETA1, PHETA2, PHF14, PHYHD1, PIEZO2, PIGZ, PIK3C2B, PIK3R2, PIP5K1C, PITX1, PITX2, PKD1, PKDCC, PKHD1, PKIA, PKIB, PKN1, PKNOX2, PKP1, PLA2G15, PLAAT1, PLAAT3, PLAAT4, PLAC8, PLAC9, PLAT, PLAU, PLCH1, PLEKHG4B, PLEKHM2, PLIN2, PLK3, PLN, PLOD1, PLPP7, PLPPR2, PLS1, PLSCR4, PLXNA1, PLXNA2, PLXNA4, PLXNB2, PM20D2, PMM1, PMS2, PNMA8A, PNRC2, POLD3, POLD4, POLR2J2, POP1, POPDC2, POSTN, POU2F2, POU4F1, POU5F1, PPARD, PPARG, PPAT, PPFIA2, PPFIBP2, PPME1, PPP1R12C, PPP1R14C, PPP1R18, PPP1R9A, PPP2R3A, PPP2R5B, PRC1, PREX2, PRIM1, PRKCQ, PRKDC, PRKG1, PROCR, PRODH, PROX1, PRR15, PRRG4, PRRT1, PRRX1, PRTG, PSCA, PSG5, PSG9, PSIP1, PSMB9, PSME1, PSORS1C1, PSTPIP1, PTBP3, PTER, PTGDS, PTGIR, PTGIS, PTGR2, PTGS1, PTHLH, PTK2B, PTN, PTPN13, PTPRH, PTTG1IP, PTX3, PUS7, PXDC1, PXDN, PXMP2, RAB11FIP1, RAB11FIP4, RAB11FIP5, RAB17, RAB27B, RAB31, RAB3A, RAB40C, RAB6B, RAB7B, RARB, RARG, RARRES1, RASGEF1A, RASGRP2, RASSF6, RBKS, RBL1, RBP1, RBP7, RDM1, REC8, RELL1, RELL2, REPIN1, RETREG2, RETSAT, RFC3, RGS11, RGS22, RGS4, RHOBTB2, RHOJ, RHOU, RIC3, RIIAD1, RIMS1, RIMS2, RLN2, RMI2, RNASEH2A, RNASET2, RNF152, RNF182, RNPEPL1, ROBO4, ROCK1, ROR2, RPP25, RPS6KA5, RTKN2, RTN1, RTTN, RUNX1T1, RUNX2, S100A2, S100A3, S100A5, S1PR2, S1PR3, S1PR5, SAA4, SACK1G, SALL4, SAMD14, SAMD3, SARDH, SARM1, SASS6, SBF1, SBK1, SCAMP5, SCARA3, SCARF2, SCD, SCEL, SCG5, SCN2A, SCT, SCTR, SEC11C, SELENON, SELENOW, SEMA3A, SEMA3D, SEMA3E, SEMA3F, SEMA5A, SERPINA1, SERPINA6, SERPINA9, SERPINB7, SERPINE1, SERPINH1, SERTAD4, SEZ6L2, SFRP1, SFXN3, SGCD, SGK1, SGK2, SH2D4A, SH3BP5L, SH3GL3, SH3PXD2A, SHC2, SHC3, SHH, SHISA4, SHISA9, SHISAL1, SHROOM3, SHTN1, SIDT2, SIGLEC7, SIK3, SIM1, SIM2, SIPA1L1, SIRPB1, SIRPG, SIX1, SLC12A4, SLC12A8, SLC14A1, SLC15A1, SLC16A14, SLC16A4, SLC16A9, SLC1A4, SLC20A1, SLC22A1, SLC22A17, SLC22A23, SLC22A3, SLC23A3, SLC24A3, SLC26A2, SLC2A2, SLC2A5, SLC30A4-AS1, SLC35F3, SLC35G2, SLC36A1, SLC37A2, SLC38A12, SLC39A10, SLC39A4, SLC44A2, SLC44A3, SLC45A1, SLC46A3, SLC47A1, SLC49A3, SLC5A3, SLC66A2, SLC6A15, SLC6A6, SLC7A2, SLC7A7, SLC7A8, SLC9A1, SLC9A5, SLC9A8, SLCO3A1, SLFN11, SLIT2, SLIT3, SLITRK5, SLPI, SLX4IP, SMARCA5, SMARCD3, SMC3, SMCP, SMIM29, SMIM3, SMN1, SMN2, SMPD1, SMPDL3B, SMYD3, SNAPC1, SNCAIP, SNPH, SNTA1, SNURF, SNX10, SNX25, SNX33, SORBS1, SORCS2, SORL1, SORT1, SOX17, SPAG1, SPAG17, SPARC, SPECC1, SPEF2, SPEG, SPINT2, SPNS3, SPOCD1, SPOCK1, SPOCK2, SPON1, SPP1, SPP2, SPRED3, SPRR2A, SPSB1, SPSB2, SPTSSA, SRGN, SRP9, SSC5D, SSTR1, ST6GAL2, ST6GALNAC3, ST6GALNAC5, ST8SIA1, ST8SIA6, STAP2, STARD4, STARD5, STC2, STEAP2, STMN1, STON1, STOX2, STXBP5L, STXBP6, SULF1, SULT1A3, SULT1B1, SULT1C4, SULT1E1, SUN2, SVEP1, SYCP2L, SYDE1, SYNE2, SYNE3, SYNM, SYNPO, SYNPO2, SYNPO2L, SYT1, SYT14, SYT15, SYT16, SYT7, SYTL1, SYTL2, TACSTD2, TAF1B, TAL2, TBC1D19, TBC1D2B, TBX2, TEK, TET1, TEX2, TEX29, TFAM, TFAP2B, TFPI2, TGFBR3, TGM2, THBS2, THNSL2, THSD1, THY1, TICAM2, TICRR, TIFA, TIMP2, TIMP3, TINAGL1, TIPE3, TLCD4, TLE3, TLE4, TLL1, TLR2, TM4SF18, TM6SF1, TMBIM1, TMCO4, TMEFF2, TMEM132D, TMEM139, TMEM151A, TMEM154, TMEM163, TMEM200A, TMEM200C, TMEM204, TMEM233, TMEM259, TMEM40, TMEM54, TMEM88, TMEM92, TMOD1, TMPO, TMPRSS2, TMTC1, TNFAIP2, TNFAIP6, TNFAIP8, TNFRSF10D, TNFRSF14, TNFRSF9, TNFSF10, TNFSF4, TNIK, TNNT1, TNS1, TOM1, TOX2, TOX3, TP53I11, TPBG, TPD52, TPM2, TPPP, TPRN, TPST1, TPX2, TRABD2B, TRAM1, TRAM1L1, TRAPPC14, TRIB2, TRIM14, TRIM46, TRIM55, TRIM59, TRIM6, TRIM62, TRIM69, TRMT9B, TRPM3, TRPM8, TSC22D2, TSEN15, TSGA10IP, TSPAN1, TSPAN12, TSPAN18, TSPAN2, TSPAN33, TSPAN8, TTC28, TTC4, TTK, TUBB2B, TVP23B, TWIST1, TWSG1, TXNDC5, TYMS, UBE2D1, UBE2F, UBE2T, UBE2V1, UBXN6, UCN2, UCP2, UGT2B7, UHRF1, UNC13A, UNC13B, UNC5A, UNC5B, UPB1, UPK1B, UPK3BL1, UQCRHL, USP44, UST, VASH1, VAT1L, VAX2, VCAM1, VCAN, VEGFB, VEPH1, VIPR1, VMO1, VPS26B, VSIR, VSTM1, VTN, VXN, WBP1L, WDR72, WIPF1, WNT7B, WSB2, WT1, WWTR1, XAF1, XRCC2, XRCC4, XYLT1, YKT6, ZBED2, ZBED3, ZBTB7C, ZC3HAV1L, ZCCHC24, ZDHHC11B, ZFP57, ZFPM2, ZFR2, ZG16B, ZMYM1, ZNF100, ZNF175, ZNF273, ZNF326, ZNF334, ZNF33A, ZNF429, ZNF43, ZNF469, ZNF486, ZNF502, ZNF506, ZNF518A, ZNF560, ZNF608, ZNF620, ZNF626, ZNF649, ZNF66, ZNF670, ZNF681, ZNF703, ZNF718, ZNF724, ZNF726, ZNF730, ZNF737, ZNF738, ZNF785, ZNF85, ZNF92, ZNG1F, ZNHIT6, ZSCAN31, ZWINT, ZYG11A

Column: DataSheet1.xlsx-Supplemental_Table_S7-Gene_ID
Caption: Click here for additional data file
Genes (717): ABCA1, ABI3BP, ACADL, ACSM1, ACSM3, ACSS3, ACTA2, ACTG2, ACTR3C, ADA2, ADAM23, ADAMTS14, ADAMTS2, ADAMTS6, ADAMTS7, ADAMTS9, ADAP2, ADGRA2, ADGRA3, ADGRB2, ADIRF, ADM, ADM2, ADRB2, AEBP1, AFF3, AGTR1, AHRR, AIF1L, AK4, AKAP7, AKR1B10, ALDH1A2, ALG10B, ALG6, AMZ1, ANKRD2, ANKRD35, ANKRD44, ANKRD7, ANKS1B, ANKS6, ANO5, ANO8, ANTXR2, ANXA10, ANXA8L1, AP1M2, APBB1IP, APOL1, ARHGAP22, ARHGEF4, ARID5B, ARL17A, ARL4A, ARRDC4, ARSB, ART4, ASS1, ATF7IP2, ATP10A, ATP2A3, ATP2B4, AVEN, B3GALT6, B3GNT4, B3GNT7, B4GALNT4, BAALC, BANK1, BBS5, BDKRB1, BDP1, BMPER, BRD9, BST1, BTBD6, C1QBP, C1orf116, C1orf54, C2CD4A, C3orf70, C4orf33, C4orf36, C5orf46, C9orf72, CACNA2D4, CACNB3, CACNG8, CADPS, CALHM6, CAMK1D, CAMK2N2, CAVIN4, CBARP, CCDC152, CCDC80, CCL20, CCN3, CCNA1, CCRL2, CD109, CD163L1, CD69, CD96, CDA, CDC42BPG, CDC42EP3, CDCA7L, CDH4, CDH5, CDH6, CDH8, CDK15, CDK18, CDKN1C, CEBPD, CENPV, CERS1, CFAP57, CFI, CGNL1, CHCHD10, CHN1, CHORDC1, CHRM3, CLCN7, CLDN16, CLEC4E, CLIC3, CLMB, CLU, CNGA1, CNTN1, CNTN5, CNTRL, COL1A2, COL3A1, COL5A1, COL5A3, COL6A3, COX7A1, CPNE8, CPXM2, CRACR2A, CRHBP, CRTC2, CSPG4, CSRNP3, CTHRC1, CTNNAL1, CTSS, CTXN1, CXCL1, CXCL12, CYB5R2, CYP1B1, CYP24A1, CYP2S1, CYP4X1, DCHS1, DCN, DDR2, DDX51, DEFB4A, DGKI, DIAPH3, DIRAS3, DLX1, DLX2, DMRTA1, DNAAF3, DNAH5, DNAJA1, DNAJC12, DNAJC22, DNASE1L2, DOC2B, DOCK2, DOK5, DPYSL3, DPYSL4, DRC10, DRC11, DSCAML1, DUOX2, DUS1L, ECHDC3, ECSCR, EDN1, EEF1A2, EFEMP1, EGLN3, EHBP1L1, EHF, EID3, EIF3E, EIF5AL1, ELFN1, ELFN2, EMB, EMILIN1, ENPP2, ENTREP2, EPAS1, EPB41L3, EPCAM, ESAM, ESM1, FABP4, FAM167B, FAM24B, FAM43A, FAM89B, FAP, FASTKD3, FBLN1, FBRSL1, FBXO2, FEZ1, FGF18, FGF20, FIBCD1, FILIP1, FLG, FLI1, FLT1, FNDC4, FOLR1, FOXA3, FOXF1, FOXL1, FOXL2, FOXO1, FOXO6, FRAT1, FRZB, FST, FUT4, FUT9, FZD10, FZD4, FZD8, GAL, GALNT12, GALNT18, GALNT3, GALNT9, GAS2L3, GBP1, GCNT3, GDF5, GDF6, GFPT2, GFRA1, GP6, GPR68, GPRC5B, GRIN2B, GSTO2, GSTT2B, GUCA1C, H2BC4, HABP2, HACD4, HAND2, HAPLN1, HAS2, HAVCR1, HDAC5, HECW2, HES2, HES6, HHEX, HHIP, HIC1, HIF3A, HLA-DMB, HLA-DPA1, HOPX, HOXA6, HOXA7, HOXD10, HRH2, HSPH1, HTRA1, ICAM1, ID2, IGFBP5, IGFL4, IGFN1, IL1A, IL1B, IL31RA, IL33, IL4I1, ILDR2, INPP4B, INPP5D, IRS2, IRX3, ISG20, ISL2, ISOC2, ITGA1, ITGA2, ITGA4, ITGB3BP, ITGBL1, ITM2C, ITPKA, ITPRID2, JAM3, JPH1, JPH2, KCNG1, KCNIP4, KCNK6, KCNN3, KCNQ4, KDSR, KIF18A, KIF1A, KIF20B, KIF5A, KIF5C, KIFC2, KIT, KLF10, KLF2, KLHDC8A, KLHL14, KLHL17, KRCC1, KRT23, KRT32, KRT34, KRT7, KRT81, KRT86, KRTAP1-1, KRTAP2-3, KRTAP4-8, LDHA, LDLR, LDLRAD4, LHFPL6, LIN7A, LIPG, LLGL1, LMO2, LRAT, LRIG1, LRRC3, LRRC37A, LRRC61, LSAMP, LSP1, LTBP1, LTBP3, LXN, LYL1, LZTS1, MACC1, MAFF, MAPK13, MARCHF1, MARCHF9, MAST1, MCUR1, MDGA1, MED7, MFAP2, MFAP5, MFHAS1, MGAT4B, MGP, MGST1, MIMS2, MITF, MMP11, MMP14, MMP17, MMP7, MNX1, MR1, MRGPRF, MRPL50, MSC, MT1H, MT1M, MT1X, MTMR7, MXRA8, MYBL1, MYCBP, MYCT1, MYL9, MYLIP, MYOCD, MYOZ2, MYPOP, MYRF, NAGLU, NBPF19, NCF1, NCMAP, NDRG4, NEDD4, NEFH, NES, NEURL3, NFATC4, NID2, NINL, NIPAL1, NLRP1, NMB, NMNAT3, NNAT, NOMO1, NOTCH3, NOVA2, NOXA1, NPPB, NPW, NR0B2, NRG3, NRROS, NSG1, NT5DC2, NTF3, NTN1, NTSR1, NUDT12, OAS1, ODC1, OGDHL, OLFML3, OLR1, OPCML, OR7D2, OTOA, OTUD1, P3H1, PAMR1, PAPPA, PARP12, PARVB, PAX6, PCDH10, PDE11A, PDE1C, PDLIM3, PDPN, PEG10, PF4, PGBD5, PGCKA1, PHYHD1, PID1, PIM3, PITPNA, PITPNC1, PITX1, PITX2, PIWIL4, PKN1, PKP3, PLAC8, PLAC9, PLAGL1, PLAT, PLCE1, PLCG2, PLEKHG4B, PLEKHO1, PLIN2, PLN, PLPP2, PLPP3, PLPP7, PLTP, PLXNB1, PMM2, PNN, PNOC, PODXL, POPDC3, POSTN, POU2F2, POU3F3, PPP1R14B, PRIMPOL, PRKCE, PRKCG, PRKG1, PRR15, PRRX1, PRSS16, PRUNE2, PSG5, PSG9, PTGIR, PTGR3, PTOV1, PTPRK, PTX3, PXDN, QPRT, RAB17, RAB31, RALBP1, RAPGEF3, RARB, RARRES1, RARS1, RASA1, RASGRP2, RASGRP3, RBKS, RCOR2, RELB, RFLNB, RGCC, RGS22, RGS4, RIIAD1, RIMS2, RND2, RNF152, RNF166, RPP25, RSRP1, RTTN, S100A4, S1PR5, SAA1, SALL4, SAMD14, SBK1, SBNO2, SBSPON, SCAMP5, SCD5, SCG5, SCN1B, SCN9A, SCTR, SCX, SEC14L6, SEMA3E, SEMA5A, SEPHS2, SERPINA9, SERPINE1, SGCD, SH2D4A, SH3PXD2A, SHC2, SHC3, SHF, SHH, SIX1, SLAMF7, SLC15A1, SLC16A12, SLC16A4, SLC17A3, SLC22A3, SLC25A33, SLC26A2, SLC48A1, SLC49A3, SLC4A11, SLC5A3, SLC66A2, SLC6A15, SLC7A14, SLC7A2, SLCO5A1, SLIT2, SLN, SMAD9, SMCO4, SMOC1, SNORC, SNW1, SOAT2, SORBS2, SORCS3, SOX17, SPINT1, SPMIP8, SPON1, SPRR2A, SPSB1, SQLE, SREBF1, SRGN, SSBP4, ST6GAL2, ST6GALNAC1, ST6GALNAC5, STAC, STARD10, STMN3, STON1-GTF2A1L, STX11, SUB1, SULF1, SULT1A3, SULT1B1, SULT1C4, SULT1E1, SYNPO2, SYT13, SYT16, SYTL2, TAL2, TAMALIN, TAPBPL, TBX2, TCAF2, TEK, TENT5A, TESC, TEX29, TFAP2A, TFPI2, TGFA, TGM2, THAP11, THBS2, THEM6, THY1, TIMP3, TIPE3, TLE2, TM4SF18, TM6SF1, TMEM132A, TMEM132D, TMEM154, TMEM158, TMEM163, TMEM178A, TMEM204, TMEM40, TMEM51, TMEM59L, TMEM88, TMEM92, TMEM97, TMPRSS2, TNFAIP3, TNFAIP6, TNFRSF25, TOX3, TRAF4, TRAM1, TRAPPC4, TRIM46, TRIM58, TRIM7, TSHZ2, TSPAN33, TTN, TWIST1, TWIST2, TXNIP, TXNL4A, UBALD2, UBE2L6, UBE2S, UGT1A1, UNC13A, UNCX, UPK1B, VASH1, VAT1L, VAX2, VEGFB, VGF, VSIR, VSNL1, VSTM1, VSTM2L, VWA1, WNT7A, WNT9A, XRCC4, XYLT1, YRDC, ZBED2, ZBED3, ZBED6, ZFP36L2, ZFP37, ZFPM2, ZMYM1, ZMYND19, ZNF20, ZNF358, ZNF391, ZNF415, ZNF486, ZNF506, ZNF513, ZNF516, ZNF578, ZNF626, ZNF681, ZNF85, ZNF853, ZNF865, ZNF93
